Source: Rummagene, which extracts columns of genes from supplementary tables. Genes are given as human symbols even where the study used another organism, and not in the table's order.

Genes (13): CD14, CD226, CD274, CD4, CD69, CD8A, KLRB1, LAMP1, NCAM1, NECTIN2, PVR, SIGLEC1, TIGIT
Column: Table_2.docx-0-Antigen

Paper: PMC11700970
